Paper: PMC8081391
Source: Rummagene, which extracts columns of genes from supplementary tables. Genes are given as human symbols even where the study used another organism, and not in the table's order.

Column: Table_2.docx-0-Gene; Table_4.docx-0-Gene
Caption: were in the estrogen signaling pathway and the rest of them encoded estrogen receptor (**Supplementary Table 2**)  Click here for additional data file
Genes (50): ADCY7 PIK3R1 OPRM1 ATF6B ADCY8 ESRRA NCOA2 SHC2 KCNJ6 AKT2 SRC FKBP4 GNAS MAPK3 NCOA3 HBEGF FOS ITPR1 CREB5 PIK3CA JUN MAP2K2 CREB3 ESR2 MAPK1 CREB1 PGR MMP9 NRAS PIK3CB TGFA ADCY9 SHC3 FKBP5 CTSD PIK3R3 PIK3R2 PRKCD RARA TFF1 KRAS KRT1 HRAS SHC1 GRB2 KCNJ5 NCOA1 ITPR3 ESR1 ADCY4

Column: Table_6.docx-0-Gene
Caption: The prognostic values of the 6 genes were validated in the GSE68465 (**Supplementary Table 6**)  Click here for additional data file
Genes (6): ADCY9 FKBP4 SHC1 KRAS NRAS PRKCD

Column: Table_1.docx-0-Gene
Caption: al., 2014. There were 5 genes that encoded the estrogen receptors in the database. **Supplementary Table 1**  Click here for additional data file
Genes (71): MMP2 PIK3CD PIK3CB ADCY8 NCOA2 ESRRG KCNJ5 KCNJ3 CREB5 ADCY2 HRAS PIK3R2 SRC BCL2 RAF1 KRAS CREB1 GRM1 ADCY7 RARA TGFA AKT2 SHC1 KCNJ6 POMC ADCY4 ITPR3 GRB2 PRKCD MAPK1 MAP2K1 ESR1 FKBP4 PIK3CA OPRM1 PIK3R3 TFF1 FKBP5 ESRRA ESR2 MMP9 SHC3 KRT1 PIK3R1 ITPR2 SHC2 CTSD CREB3 ITPR1 SP1 NCOA3 MAPK3 GNAS KCNJ9 JUN ATF6B HBEGF ADCY3 ADCY6 SHC4 NCOA1 ADCY9 NRAS PGR ESRRB ADCY1 MAP2K2 NOS3 FOS ADCY5 EGFR

Column: Table_5.docx-0-Gene; Table_3.docx-0-Gene
Caption: genes was associated with the survival of LUSC patients under the FDR < 0.05 (**Supplementary Table 5**)  Click here for additional data file
Genes (56): AKT2 PIK3CA FOS FKBP5 EGFR CREB1 MAP2K1 ITPR2 ESR1 RARA PIK3CD GRB2 NOS3 HRAS GNAS MAPK3 GRM1 SHC2 TFF1 SHC1 KCNJ5 MMP9 NCOA2 ADCY4 PIK3CB ATF6B NRAS KRAS TGFA PIK3R2 PIK3R3 RAF1 PRKCD MAP2K2 ADCY7 SRC ADCY6 FKBP4 CREB5 JUN SHC3 NCOA3 SHC4 ITPR3 ADCY2 PGR ITPR1 NCOA1 ADCY3 ADCY9 PIK3R1 KCNJ9 ESRRA POMC HBEGF CTSD
